Gene lists read by software from the paper's tables and supplementary files (Rummagene). Names were converted to human gene symbols, whatever the organism studied; row order is not kept.

Genes (25): ASPN, ATXN3, CFAP70, CLTCL1, CTAGE15, DCAF8L2, FDFT1, FLG, FOXD4L6, GOLGA8K, HLA-DRB1, HRNR, IGSF3, KIR2DL4, LNP1, MBD3L5, MUC12, MYOM2, NBPF20, PRSS3, SCARF2, SLAIN1, SLC6A6, TAS2R19, TIMCC
Column: mmc2.docx-0-Gene
Caption: Supplementary Figures S1–S8 and Tables S1–S5

Genes (10): DNAI1, DNAI2, DNALI1, DRC2, DRC4, ODAD3, RSPH1, RSPH3, RSPH9, SPAG6
Column: mmc2.docx-3-Gene
Caption: Supplementary Figures S1–S8 and Tables S1–S5

Genes (16): CFAP61, CFAP70, CFAP91, DNAH2, DNAI1, DNAI2, DNALI1, DRC2, DRC4, IFT88, QRICH2, RSPH1, RSPH3, RSPH9, SPAG6, TTLL5
Column: mmc2.docx-5-Protein
Caption: Supplementary Figures S1–S8 and Tables S1–S5

Paper: PMC10333438
